Paper: PMC10076070
Gene lists read by software from the paper's tables and supplementary files (Rummagene). Names were converted to human gene symbols, whatever the organism studied; row order is not kept.

Column: mmc7.docx-0-Gene; mmc4.docx-0-Gene
Caption: Multimedia component 7
Genes (16): WFDC6, SEC14L3, IFI6, OAS2, OAS1, DUOX2, USP18, IL1B, SERPING1, IDO1, C1QB, MUC13, APOL3, CCL5, IFI27, IFI44

Column: mmc3.csv--Unnamed_0
Caption: Multimedia component 3
Genes (105): NLRC5, HSD17B13, CAPSL, SECTM1, CASP1, FCGR3A, WARS1, DUOX2, TAP2, TNFSF13B, UGT2A1, LRRC10B, NMI, NME5, IFI35, HES4, CFAP144, CES1, BST2, SAA2, C2orf81, CCDC81, SAMD9, ECT2L, FAM81B, PARP14, CMPK2, HSH2D, IDO1, SERPINB9, IFITM2, MUC13, SEC14L3, IFI30, C1QB, ZBP1, WDR38, MAP6, AK8, MORN5, FYN, POU2AF3, CFAP276, UBE2L6, OAS1, LRRIQ1, CABCOCO1, XAF1, HERC6, SERPING1, PIERCE1, SNX10, CYREN, PML, IL1B, DDX60L, FCGR1A, CFAP300, COXFA4L3, IL32, USP18, LAIR1, DOCK2, TAP1, PARP12, SP110, IFIT5, CD48, APOL2, PSTPIP2, IFITM3, LGALS1, CARD16, APOL3, PIK3AP1, VAMP5, IFI6, DNAH10, DDX60, SLAMF7, IL10RA, FABP6, CCDC33, LAP3, IGFBP2, OAS2, TNS3, IFI27, CCL5, GSTA2, WFDC6, IRF7, HERC5, ISG20, CYBB, GBP4, GCH1, IFI44, MARCHF1, PROS1, PSMB9, PRPH, TRANK1, IL1RN, RGS1

Column: mmc6.csv--Module1
Caption: Multimedia component 6
Genes (457): SLC44A4, VWA3A, TIPE1, SPEF2, CLU, IFT54, LAMC2, TRIM2, DZIP1L, IFT88, DRC12, KIF27, RABL2B, DNAAF11, MEIS2, EFHC1, DNAH10, DNAH6, OXTR, PLEKHA4, BCAS3, DRC3, EFHB, IGFBP5, MORN5, TPPP, DNAL1, FAM229B, PPOX, SPPL2B, ANKMY1, PPP1R16A, P4HTM, PROM1, NQO1, DYNC2H1, CHST6, MT-ND4, FMO3, SRGAP3, DNALI1, SYNE1, NEIL1, CFAP251, PCLO, WDR90, MT-CO2, CPLANE1, OSBPL6, UBTD1, MNS1, HSPA4L, DTHD1, CALU, WNT7B, CFAP70, CHST9, ALOX15, CRIP2, CTNNAL1, IGFBP2, HAGHL, ZBBX, ATP12A, PRRT3, PLCE1, SYT8, CCDC170, TTC29, CAPSL, DNAH11, DNHD1, WDR31, DNAI1, UCN3, LPAR3, DNAH12, APOBEC4, STMND1, ARFGEF3, CFAP184, TLCD2, ADAM15, ALMS1, FAM13A, ADGB, CABIN1, TMSB4X, DRC11, PLTP, DNAH2, DNAI3, PNN, CCDC125, MOK, ZMYND10, WDR54, SPAG8, TCP11L2, TEKT4, RIBC2, AHNAK2, CFAP69, SIX1, TMEM212, CFAP221, CCDC191, IFT140, CLXN, DNAH3, METRN, TRIM29, LILRB1, SCGB2A1, ANKUB1, CFAP276, MUC20, PTPRF, TMC5, PRSS12, RAB3B, RAI14, CFAP144, ASL, CFAP46, KIF21A, DNAH9, MT-ND6, MUC16, DYDC2, CIMAP1B, IFT56, ARL4C, LGALS1, MT-ATP8, KIF3A, MAP1A, DSP, KIF19, FOXC1, CROCC2, CKB, BCCIP, CDHR3, CDHR4, CACNB3, CLDN3, TUBA1A, CIMIP1, CGN, SEC14L3, GPRC5C, TMEM231, TMT1A, ENOSF1, CCDC181, DNAI2, ANKRD36, KAZN, SLC4A8, SMIM22, MAGI1, CFAP45, TMEM232, ATP9A, EPB41L1, CFAP43, CFAP100, MAP9, TMEM67, DMD, SYTL2, ODAD2, ABO, CYFIP2, IFT81, RFX2, ALCAM, SPAG17, SNTN, MGLL, MT-ND5, CDS1, TM7SF2, ST6GALNAC1, CIBAR2, SPMIP6, DYNC2I1, SPEF1, ZNF440, SCGB3A1, NFKBIL1, CEP290, ABI3, LRRC61, CD3D, CACNG6, GSTA2, CCP110, RAD9A, CYB561, GSTA1, DRC1, MORN2, UACA, MT-ND1, RSPH1, TMEM125, PLXNB1, ARMC3, PTPRZ1, FABP6, PER2, SPAG16, CCDC30, ANKRD18A, DPCD, ODAD4, NEK5, CCDC17, SANBR, CD84, CFAP91, FMN1, PIGT, NFIX, CD164L2, GPATCH2, LIAT1, CRACDL, CFAP74, NWD1, TOGARAM1, RRAD, GLB1L, SPA17, DRC8, RPRML, RPGR, PCDH7, PKP3, UBXN10, FYB2, FAM81B, ABCA13, RGS22, ICA1L, DIXDC1, ZBTB7C, RABL2A, MAP6, IGFBP7, POMT2, GIMAP7, CCDC57, TFF1, ATXN7L1, SLC2A11, PALLD, ZNF703, TPPP3, NUCB2, PKD1L3, SCPEP1, C21orf58, CCDC146, RSPH3, HDAC10, RSPH4A, KIF6, CCDC66, DCDC1, PLEKHA5, EPPIN, P4HA2, WDR38, FAM161A, DRC2, KCNRG, CLMN, TMEM63A, EPHX1, CCDC81, BCAS1, PALMD, DENND6B, CLIC6, ANKRD26, CFAP157, CSPP1, CCDC34, CC2D2A, NHLRC4, MT-ND3, ROPN1L, DNAAF1, DLEC1, SOX2, MECOM, FHAD1, AK7, CFAP119, MT-ND4L, ARSD, DUSP18, ENO2, GADD45A, RP1, MTSS2, DUOXA1, LRRC46, FAM216B, SORBS2, GIMAP4, DUOX1, SPATA17, PLCB4, IQUB, GGT6, CEP126, LRRC23, PDLIM4, ZFHX2, HHLA2, VWA3B, SLC35A3, CCDC40, MMP14, LGALS9, ANKRD66, ULK4, ANKRA2, MS4A8, STOML3, D2HGDH, LCA5, TMEM190, SFXN3, CETN2, HMGN5, ECT2L, LRRC74B, C11orf16, BBOF1, SLC7A2, LRRC71, BAIAP3, ZC2HC1A, VIM, CFAP53, ANKRD35, LDLRAD1, FRMPD2, FANK1, DRC4, CFAP44, SLC4A11, STK36, C10orf95, MYH14, CFAP95, DENND2B, TTC12, ATP2C2, SMPD3, ERICH3, ENAH, KIAA2012, PSMC1, CES4A, SPACA9, CFAP57, RIPK4, MAP1B, DNAAF4, DNAH5, MARCHF10, CCDC148, CAPS, MT-ND2, MB, DYNLT4, CCDC80, TTC16, GAS2L2, DRC9, ECRG4, APOD, TUBA4B, NEK11, HYDIN, RYR3, DNAAF3, NAV2, CYP4B1, DST, MAPK15, ERBB2, DNAI7, C20orf96, DNAH7, LCA5L, FAM227A, EFCAB11, CLSTN1, CHL1, SLC25A25, UNC93B1, GPX3, EHF, CIMAP3, ITGA3, TSPAN6, FLACC1, PTPRU, BEST4, TTC21A, MT-CYB, LRRIQ1, GIPR, ALDH3B1, MORN3, BAIAP2L1, PRR29, TBC1D8, IRX3, TTLL9, SPOCK2, RAB36, SPAG6, MT-ATP6, ODAD1, MAP7, DNAI4, MTURN, CFAP73, AKAP14, CCDC180, CFAP90, ANK3, TRPV4, NEK10, MAP3K19, FILIP1, NPHP1, HOATZ, DEGS2, ERICH5, TTLL10, CCDC190, TEKT1, IFT57, LDHA, OMG, KIAA1671, CFAP210, PIERCE1

Column: mmc6.csv--Module2
Caption: Multimedia component 6
Genes (386): JAML, PTPRE, SMCHD1, CFD, GLUL, CXCR4, ARHGAP26, USP15, PGD, ADM, NFIL3, TNFRSF1A, FGL2, ZFYVE16, SAT1, RNASET2, CHST15, GRINA, ADAM8, SELL, FCGR2A, VPS51, FCGRT, VPS18, LST1, PIM2, BEST1, GPR65, CLEC2B, PLEKHG3, COXFA4L3, PTAFR, HLA-E, IL1RN, ATG16L2, ATXN2L, PDE4B, LCN2, ZC3H12A, MEFV, NAMPT, TNFAIP3, IRF9, LMTK1, DDIT3, TCIRG1, HLA-C, FTH1, SLC2A3, TUT7, AP5B1, FCGR3A, SRGN, RUBCNL, S100A8, DUOXA2, CENPL, B4GALT5, RILPL2, GPCPD1, GRAMD1A, CXCR2, RCOR1, KREMEN1, RNF149, ZNF438, PPP1R15B, TNFRSF10C, PADI2, AQP9, CXCL8, GADD45B, MYO1F, NINJ1, ISG20L2, C3orf62, ZFP36, SAA2, PI3, CARD16, EHD1, PDPR, IL17RA, SLCO3A1, EGR1, CCNL1, GAB2, CYRIB, CEACAM5, PFKFB3, PLXNC1, IL10RB, ZNF608, HILPDA, ASAP1, IFITM2, METRNL, CSF2RB, LILRB3, S100A9, NR4A2, FCGR1A, ALOX5AP, VEGFA, JMJD1C, MYADM, CYP4F3, TMEM51, ICAM1, GLT1D1, PCNX1, CSTA, GPR155, SPOUT1, BCL7A, DENND3, FOSB, BID, ECE1, IL4R, SLC11A1, NBN, VASP, SDCBP, ZNF276, CLEC4E, ARHGEF40, RGS2, FNDC3B, PELI1, PPP1R15A, TNFAIP6, EGR3, PLAUR, CSRNP1, RNF24, MCTP2, KATNBL1, DUOX2, S100A12, INAFM1, STAT5B, TOM1, CSF2RA, FGD4, MLKL, FPR1, SLA, MFSD12, TNFSF14, ATP6V1B2, SLC43A2, NOM1, JUNB, ATP2B1, SAA1, MXD1, TRIB1, SECTM1, LIMK2, NFKB1, TRIM25, FCN1, DUSP1, ANPEP, ATG2A, CPD, NDRG1, PROK2, TSPYL2, AIF1, LILRB2, SNX10, CLEC7A, ACTN1, IRS2, METTL26, ELF1, FGR, TIMP2, GBP2, IRF1, PECAM1, PNPLA8, DYSF, SIRPB1, LILRA5, SLC25A37, BCL2A1, KCNE1, CHD1, ARRB2, CHI3L1, FFAR2, SBNO2, PLAU, CXCL16, TPP1, CXCL1, SPAG9, TNFAIP2, SLC15A3, DGAT2, CCL3L1, DEDD2, NCF2, CD55, THEMIS2, ALPL, IL1B, IGF2R, HBEGF, SERPINA1, DSE, PRMT2IP, CCR1, BHLHE41, LYN, GK, LCP2, LY6D, ETS2, CCL3, HCAR3, ZSWIM6, TLE3, MRFAP1L1, AMPD2, GRN, R3HDM4, MAP3K11, KDM6B, CKAP4, DOCK5, TRAPPC6A, STX3, PTGES, IER3, TET2, IER2, LYZ, ZDHHC18, CXCR1, CASP4, LPCAT1, HELZ2, ZMIZ1, CD44, SPI1, INHBA, CREB5, HCK, APOBEC3A, IL6R, CSF3R, PHACTR1, PLEK, PGGHG, SLC38A2, ADGRE5, SH3BP2, ATP6V0B, NFKBIZ, BCL3, TAGAP, SIRPA, NADK, MAFF, HCAR2, NIBAN1, PIK3R5, TNIP1, FOSL2, FOS, LITAF, ADGRG3, IGSF6, ITGAX, LYST, REC8, SLC6A6, KLF2, NFAM1, IFI30, CLK1, EPG5, CYTH4, ZNHIT6, SLC16A3, VMP1, CTR9, G0S2, SLC26A4, VNN2, S100P, CEBPB, SOCS3, NFKBID, MSRB1, RIPOR2, TNFRSF1B, SELPLG, MMP25, MGMT, TIMP1, NCF4, HIP1, ACSL1, BTG2, CAMKK2, RHOG, MBOAT2, VPS8, ARL11, NFKB2, NFKBIA, FCGR3B, HEXIM1, CD53, RESF1, BAZ1B, TECPR2, VAV1, CCRL2, PLIN5, IL1RAP, IVNS1ABP, SAMSN1, FCER1G, PTGS2, TYROBP, CCL4, XPO6, GBP5, GPAT4, VSIR, PPP1R10, DDX60L, TYMP, NEDD9, TLR2, ZNF267, MBOAT7, FURIN, MNDA, OSM, SLC9A8, PPIF, JARID2, SSH2, GCA, NABP1, CMTM2, TMEM154, SOD2, TACC1, LRG1, VPS37B, APOBR, SLC12A6, ATP10B, C5AR1, CEACAM1, SORL1, ZEB2, CCL4L2, CREM, INTS6, ADGRE2, N4BP1, HIF1A, PLK3, AREG, PCSK7, TREM1, ABTB1, BCL6, CD14, IL1R2, MIDEAS, SHKBP1, KCNJ15, IFRD1, PDLIM7, ZNF316, LRRK2

Column: mmc6.csv--Module3
Caption: Multimedia component 6
Genes (192): AKR1C2, TCF7L2, PAX5, WFDC2, ARHGAP4, ERN2, ADH1C, BPIFA1, LTB, AGR2, CCND2, BIRC3, STMN1, IL7R, PCDH1, AQP3, EPAS1, SYK, CORO1A, SLPI, TNF, CD9, PARP1, TTN, SFN, LBH, CREB3L1, TOX2, BCL11A, RAB29, ALDH3A1, MCM5, SERPINB3, SCNN1A, TNFRSF13B, SCML4, CEACAM6, KLK11, ATP1B1, FAM43A, ETS1, LYPD2, KLF5, ALDH1A1, SIX3, SNX22, IL32, TSPAN1, POU2AF1, MACC1, HLA-DQA1, SLC31A1, HLA-DRA, FUT2, SERINC2, CAPN13, SLC6A14, CD79A, RASGRP2, IKZF3, SEPTIN6, SH3KBP1, MUC5AC, HLA-DPB1, CPNE5, ELAPOR1, HBB, VMO1, TFCP2L1, IKZF1, LCK, F3, ACAP1, S100A2, LPXN, LYL1, CD79B, GPT2, ATM, SWAP70, VSIG2, NR2F6, TCF7, EVL, AQP5, MT1G, HLA-DPA1, LIMD2, SDC1, MUC1, CD37, EGFR, KRT19, GYPC, TSHZ2, SACK1H, HBA2, DDR1, TMED8, JCHAIN, PSCA, HLA-DRB1, PERP, VPREB3, FUT6, PBX1, TNFRSF13C, POU2F2, ITSN2, KRT8, CP, MEF2C, TACSTD2, NCKAP1L, GK5, MMP10, KRT7, DHCR24, CSK, CAPG, SEPTIN1, CD27, SELENBP1, SASH3, CD2, CXCL17, GPX2, BACH2, TMC8, CD19, INPP5D, BANK1, ANXA6, PLEKHA2, LY86, TCL1A, CD52, SP140, STK17B, NTS, CD22, MPV17L, MSMB, RCSD1, MAP4K1, NCOR2, ATF3, RARRES1, PIGR, LGALS3BP, CLDN4, ELF3, GDF15, IRAG2, HLA-DQB1, RASAL3, BCAS4, CA12, SPN, CYP2F1, TOP2A, PTPN7, FCGBP, ADGRF1, RUNX3, BPIFB1, LYNX1, CYP2A13, MCM3, ADIRF, WDFY4, PRPF38B, CCR6, TRAF3IP3, H4C3, PLEKHO1, FMNL3, SPIB, CYP1B1, HLA-DMB, SLC5A8, MS4A1, ANXA1, CIITA, ANP32B, ASRGL1, PRSS23, RFTN1, H6PD, MUC4, CD151, IL16

Column: mmc6.csv--Module4
Caption: Multimedia component 6
Genes (127): PTPRC, STK10, PITPNM3, LPIN1, HCST, PTK2B, ARID3A, PLIN2, KDM4B, SCGB1A1, ARHGAP25, HLA-DRB5, CHP2, PTN, TFF3, WIPF1, PLEKHO2, LAT2, C1QA, RASSF2, SEMA4D, ARHGAP45, TRIM38, PPP1R18, APBB1IP, PLCB2, SEMA5A, PREX1, LAPTM5, RFLNB, SKAP2, CNN2, CAP1, NUPR1, DOK3, MSN, CELF2, MT3, PTMS, HCLS1, PCYOX1, ID1, CYTIP, RELB, MYO9B, LSP1, WAS, ARHGDIB, ARHGAP30, RHBDF2, FMNL1, CYP2A6, LZTS3, TLN1, FGD3, SLAMF7, ENTPD1, CYP2B6, ARID5A, TMC6, SP100, MUC5B, GPSM3, SH3BP5, KRT5, RAC2, ANKRD44, CYBC1, FERMT3, RBBP5, GMIP, GMFG, ITGAL, DGKA, DOCK8, PAG1, STK4, ST3GAL1, NMI, CST1, REL, PIK3CD, ZYX, ZEB1, EVI2B, FAM107A, MAST3, PIK3AP1, GNG2, PTPN6, IL2RG, ITGB4, FLNA, JUN, ADAM28, MDM4, CD83, ITGB2, ZNF430, HPCAL1, HMOX1, ITPR2, NCDN, APOE, MOB3A, BIN2, TMEM213, RIMS1, CCL5, SERPINB9, LCP1, COTL1, CYBB, ACTB, RAB8B, PRKCB, MMP9, JAK3, RHOH, FYB1, ARHGAP9, ICAM3, MT1X, NOS2, FMO2, KIAA0040, LMNB1

Column: mmc6.csv--Module5
Caption: Multimedia component 6
Genes (72): GBP1, TNFSF10, NLRC5, IFIT3, HERC5, PLAAT2, UBE2L6, SAMD9L, SERPING1, DDX60, MUC13, BTN3A2, WARS1, C1QB, ZFYVE26, OAS1, LY6E, BST2, IFIT2, OAS3, PARP9, IRF7, IFI6, SP110, RNF213, APOL1, ACP2, USP18, GBP4, CXCL9, MX2, TAP1, IFI27, GZMB, ISG20, OASL, HERC6, STAT2, IDO1, NEXN, MT2A, SAMD9, IFI44L, OAS2, GBP3, PARP14, STAT1, RIGI, IFIH1, EPSTI1, PLEKHN1, RSAD2, ZNFX1, TNFSF13B, GNLY, CMPK2, MX1, HLA-B, HLA-A, XAF1, PSMB9, APOL6, PLSCR1, PML, IFITM3, ISG15, MAFB, CFB, CXCL10, PPM1K, IFIT1, C3

Column: mmc6.csv--Module6
Caption: Multimedia component 6
Genes (48): PADI1, RHCG, KLK10, SPINK5, USP53, SCEL, KRT6A, SPRR3, FLG, EPHB3, KRT4, MUC21, CRCT1, SPRR2E, TMPRSS11B, KRT16, MAL, PITX1, PRSS8, GCNT3, SPRR2D, CNFN, KRT78, DUSP5, SPRR1B, SDCBP2, PMAIP1, CRNN, NCCRP1, EPS8L1, SPNS2, GPRC5A, SPRR2A, SASH1, EMP1, KRT17, PRSS27, PPL, C6orf132, ECM1, TM4SF1, PRSS22, RND3, TGM3, S100A7, KRT13, CPA4, ANKRD36C

Column: mmc5.csv--Module1
Caption: Multimedia component 5
Genes (538): NFKBID, REXO5, EMP3, PIK3AP1, FMNL1, MYEOV, SLC43A2, NINJ1, NSMAF, BATF, SERPINB3, IL10RA, MBOAT7, TNFRSF10B, FGR, S100A8, DPEP2, CD300A, IL1B, FGD3, ZNF442, NFE2L3, CD7, PLA2G6, SELPLG, INPP5D, CYTIP, PTGS2, SVIL, FES, ZNF276, ATP2B1, C17orf107, PROK2, TNFSF13B, CEACAM1, ZBP1, ASTL, THBD, HCST, SOD2, PLXNC1, S100A9, CHSY1, FCER1G, MIA, ANTXR2, SIRPA, LMNB1, TOMM40L, MCTP1, TECPR2, IKZF1, PCBP3, MGAM, AIF1, SCGB3A1, GTPBP1, PHACTR1, EVI2A, NFKBIA, OSM, SLC26A4, BRCA2, TLR1, SLC25A37, LMBR1L, BCL2A1, CAPN8, BTBD19, TYROBP, SOCS3, PSTPIP2, FPR1, GAB3, IRAK2, HCAR3, CCL3, IRF8, STX4, NFKBIZ, CCR1, PLAUR, SH2B2, PTGDS, C3AR1, ICAM3, VNN2, TRIM25, TANK, SLC1A3, ALOX5AP, LILRA6, ALPL, USP15, LRRK2, PGGHG, DGAT2, EGR2, HTN3, FERMT3, LRG1, IL1R2, PPIF, ABCA1, IQCN, SIRPB1, CLEC4A, SLC7A5, HAL, MCTP2, IER3, SLC19A1, SIGLEC14, FLNA, TLR8, ITGA5, TAGAP, PLK3, TLE3, PLEKHG2, IL18RAP, CYREN, TAC4, SBNO2, ST3GAL2, GNG2, SECTM1, ADIRF, CD83, G0S2, GLA, SASH3, CD93, CLEC7A, ACSM2A, SNX32, DENND5A, SNX10, UPP1, STK10, EPHB1, MT-ND3, WIPF1, CD69, PDE2A, ADORA2A, SLC2A3, TRPM2, LAPTM5, ICAM4, TNF, DDX60L, HSPA6, CALD1, CHI3L1, GNLY, PIK3R5, ATG2A, P2RY13, ATP11A, POLG2, CXCR1, DUSP2, ZEB2, LAT2, RAB8B, CREB5, PHOSPHO1, ZC3H12A, GPR65, IL1RN, VPS9D1, GALK1, SORL1, NRG4, GPR141, AMPD2, C5AR1, TBXAS1, GMFG, PARVG, CST7, NPIPB12, NR4A1, PADI4, SRSF12, FCGR3B, CXCL8, CNGB1, SLA, LMTK1, CORO1A, TLR2, ARID5A, PRDM5, ARRB2, KCNB1, JAML, LIMD2, DOCK10, TNFRSF10C, SERPINA1, IRF1, TLR4, CD14, WAS, LY96, CCL4, NLRP3, ARL11, NFAM1, MEF2C, RASGRP4, ACSL1, ANPEP, MT1X, RHOG, ZNF438, CCL4L2, SIK1, AQP9, CSGALNACT1, ZNF695, PDLIM7, FAM151B, CEBPB, HLA-F, PLAC9, RNF175, ADAM8, SERPINB9, ITGAX, BCL6, PGS1, JUNB, ZNF429, MLKL, ZEB1, ADM, BTG2, MNDA, RASSF2, ASAP1, LILRB1, SLC12A6, CD48, CLEC4E, TMCC3, ITGAM, TREM1, UNC13D, STAT4, EGR3, CASP5, TNFAIP3, IER2, CXCL1, LILRA2, NFKB2, NOTCH2NLA, ITGB2, CKLF, RASGRP2, MT-ND6, IVNS1ABP, RELT, LTB, PPP1R18, PILRA, CHST15, PAG1, KIFC3, PRKCB, NCF1, MPP1, RIPOR2, PECAM1, FOSB, HES4, IL1RAP, GBP2, AREG, NEDD9, DOCK8, RHBDF2, PLEK, APH1B, SUN2, PSTPIP1, CCRL2, EGR1, MOSPD2, SLCO4A1, TNFRSF1B, TIMP1, PPP1R15A, TTC21A, SRGN, KRT15, KDM6B, CD177, ZNF267, CD37, CTDSP1, NCF4, DNAH17, FANCA, ARHGAP9, SELL, RHOH, PTPRC, ADH1C, OLR1, XPO6, AOAH, VSIR, CSF3R, RNF149, MYH10, DOK3, AIM2, LSMEM1, UGT2A1, CXCR4, TMEM88, SPATA31G1, CFTR, RMI2, ZFP36, MME, LIMK2, MMP10, SLC25A21, AFF2, CYRIA, LPCAT1, DDIT3, MEFV, DUX4, TG, MMP25, HRH2, ARHGAP25, ALDH1A2, GPSM3, ADGRE2, IFITM2, FOS, METRNL, PADI2, MCEMP1, PI3, SPDYA, DUSP1, CCL20, COTL1, PYGM, CLEC1A, LPAR2, IFI30, GYS1, ARPC4-TTLL3, ATG16L2, CMTM2, H4C15, NCF2, EHBP1L1, EVI2B, NFIL3, EPHA1, RGS2, PREX1, SPI1, PSD, IL4R, CNDP1, FCGR1A, CXCR2, COL4A2, BEST1, SLC11A1, EML6, MXD1, C5orf58, DRC7, IFRD1, TNFAIP6, ALDH3A1, NR4A3, TNFRSF1A, THEMIS2, NBN, BACH1, SLC16A3, LITAF, TMEM71, GRIP1, TYMP, HCAR2, MT-ATP8, ERN1, SLC15A3, SCARF1, ARHGAP45, PIK3CD, ENO3, LILRB2, FCGR2A, TMEM140, PLSCR2, MAFF, PTPRE, QPCT, CENPU, CSRNP1, LPCAT2, PDE4B, RELB, ERV3-1, KCNJ15, COXFA4L3, PRDM8, PPCDC, ARAP1, SCGB3A2, LILRA5, NAMPT, ZYX, CLEC12A, CXCL2, MXD3, SYCP1, COL18A1, DYSF, ARHGAP15, MYO1F, LGALS1, GRAMD1A, TNFAIP2, CYBB, ST3GAL4, BTK, SLC43A3, RGS18, SMCHD1, NLRC5, GCA, DENND3, FCGR3A, S100A12, ADAMTSL4, TULP2, SIPA1, ALOX5, FYB1, PFKFB3, TNNT3, SEMA3E, MSMB, SKAP2, KRT5, APOBEC3A, CD44, PRKCH, HCK, HDAC4, NAIP, BCL3, NOTCH1, GLT1D1, LILRB3, ICAM1, GAB2, SHKBP1, BET1L, GK, CEACAM3, MTHFS, ANKRD44, IGFLR1, LST1, CARD16, CCL3L1, CR1, JAK3, FCGR2B, TAFA2, TEX35, FCAR, TREML2, CSF2RB, KLF2, KLF7, VASP, FAM107A, NUDT1, TSPAN8, ADGRE1, LOC400499, CPQ, ADGRG3, TRIB1, GADD45B, APOBR, PLEKHG6, FFAR2, H4C14, IL2RG, CYTH4, APBB1IP, ITPRIP, KPTN, FPR2, LCP1, C19orf33, TRAPPC5, SAMSN1, NOD2, TNFSF14, TREML4, SCN2A, CD22, RAC2, NABP1, SP140, DOCK2, CASP1, IL18R1, ZDHHC18, PLAU, LCP2, PLSCR1, EHD1, SNX20, RUBCNL, CD53, ARHGAP26

Column: mmc5.csv--Module2
Caption: Multimedia component 5
Genes (334): CAPSL, CFAP47, H4C4, FHAD1, WDR27, SYNGAP1, FOXJ1, GPM6A, SACK1A, CHST9, NPIPA7, LRRC71, MAP6, LOC102723475, MYO15B, MPDZ, SLC4A11, C1orf87, DNAH9, LEKR1, VWA3B, CCDC81, NOS2, C2orf81, C11orf16, TTC23L, CTXN1, ANKRD10, CFAP52, ADGB, PSCA, SPAG17, MEIG1, GSTA2, ECRG4, KLF15, FAM229B, SYT8, PLXNB1, KCNC4, ADH7, ZC2HC1A, AGR3, CIMIP6, TTLL10, ZBBX, WFDC6, DCDC1, PPM1N, CDRT4, ZNF474, ARMH1, METRN, CFAP70, PIERCE1, DNAI2, INSL6, CFAP95, ERICH2, MYCBPAP, TSPAN19, CCDC13, ZNF302, SLIT2, LRMDA, ALOX15, DYDC1, MTARC2, ARMH4, EDDM13, ARMCX4, NPIPA5, COX7A1, CFAP276, CFAP91, SLC27A2, HOATZ, DNAH7, ME3, TFF3, DCUN1D3, DRC1, DNAAF3, VWA3A, CFAP73, AQP7, MORN5, GRM7, TEX26, CROCC, RGPD5, CES4A, NEK10, ANKUB1, AKAP14, CABCOCO1, SNED1, PROS1, C11orf97, SCGB2A1, RAB28, GRIA1, DLEC1, LOC102725191, DNAH11, LRRIQ1, THBS3, ARMC3, DNAH10, SEC14L3, CA1, POLE2, DNALI1, IGFBP2, PROM1, SPEF2, NME5, MUC5AC, FGF14, ANKRD66, BAIAP3, FASTKD3, RSPH4A, AK8, CDCA7L, CIMAP3, RYR3, CES1, TMEM190, SPMIP6, ANKDD1B, TOGARAM2, DYNLRB2, MORN2, SPP2, IGFBP7, SCGB1A1, CYP4A11, RSPH14, ATP2C2, MARCHF10, WDR38, CFAP57, CCDC190, CFAP90, CFAP46, CLHC1, PPARGC1A, FBXO31, LRRC10B, RP1, HSD17B13, DYNC2H1, DNAI4, DNAH6, C1orf141, CFAP300, DTHD1, USH1C, DNAH12, CFAP61, ZDHHC11, PPP1R42, DNAI3, CDHR4, GPR85, TTLL9, NSG1, TTC29, GRAMD2A, CFAP65, LRRC46, CFAP299, CFAP96, BPIFA1, CYP2A13, DPM3, DNAH3, PRH1, C6orf118, FGFR3, CFAP43, MAP3K19, SDC3, UPK3B, TTC21B, ANKFN1, DYNLT2B, FCRL3, TMEM232, CD200R1L, COL4A5, DNAH5, DENND6B, NAV3, HYDIN, GALNT15, SVOPL, CCDC187, ZDHHC11B, MAPK15, NWD1, AVIL, STOML3, CAPS, RABL2A, STK36, UBXN10, PRR29, MS4A8, ECT2L, MLLT3, ARHGAP33, IQCF3, TMEM67, MT1F, PDGFA, CETN2, FMO3, LMNTD2, LAMA5, CIMIP1, IGFBP5, TXNDC8, NPIPB3, CFAP126, SLC26A1, ANKRD18B, SERPINI2, C2orf92, SSUH2, EBF1, DYNLT4, DPY19L2, ESPN, SNTN, SHANK2, CFAP44, DNAI1, FRMPD2, DNAAF1, ATE1, MYEF2, CCDC40, DPPA4, CFAP100, NPR2, IQUB, CCDC33, NELL2, DZIP1L, PZP, WDR49, CFAP157, LMNTD1, SERPINB11, SRPX2, ENPP5, NME9, CNTNAP3, TPPP3, CYP4Z1, DEGS2, CATSPERD, MAGI2, ZNF20, CFAP210, CHST5, ACYP1, DYNLT5, CRIP1, COL21A1, EXTL2, PRPH, ERICH5, PATL2, BCO2, SLC23A1, TMEM231, CLXN, PACRG, RAB36, HPX, FASN, CFAP74, CFAP221, CIMIP2B, RSPH1, FAM81B, CYP4B1, CFAP99, ZNF573, IGSF10, NPIPB4, WDR74, CYP11A1, CCDC78, GSTA1, FAM216B, PDE5A, BEST4, CAMK2B, TTC12, OR2F1, FABP6, SLC1A1, CCDC200, SLC9C2, MFAP5, FAM227A, ODAD1, LRIG1, ARHGEF33, LRIG3, FANK1, SPAG6, CROCC2, ENKUR, ANKRD18A, RGS22, KLHDC8A, SPATA18, ERICH3, B9D1, CDHR3, GSTA3, FAM153A, STATH, NTS, SPAG8, BTG4, APOD, CFAP144, SAXO2

Column: mmc5.csv--Module3
Caption: Multimedia component 5
Genes (97): SAA2, MX2, CMPK2, CCL5, SAA1, ISG15, H2BC11, SERPING1, CD2, GIMAP4, DDX60, IFIT3, SP110, LAG3, HLA-DQB1, MT2A, GBP5, CD274, CXCL11, HELZ2, USP18, HLA-DRB5, EPSTI1, APOL2, IFI44L, IRF7, SAMD9L, BST2, OAS3, MUC13, IFI44, C4B, PPP1R16B, FYN, PARP14, WARS1, DEFB1, OAS1, IDO1, CXCL10, RIGI, GIMAP5, H2BC17, HERC5, C1QA, CD52, OASL, H3C2, RTP4, ISG20, IL32, SOCS1, RNF213, CCL2, TFEC, GZMA, UBE2L6, PLAAT2, CXCL9, C1QB, GBP1, APOL3, IFITM3, IFIH1, IFITM1, HERC6, H1-5, IFI27, UBD, SLAMF7, IFIT2, RGS1, H3C7, TAP2, TAP1, PTPRCAP, OAS2, RSAD2, HLA-DQA1, GZMB, IFI6, CALHM6, IFIT1, H4C11, VAMP5, NKG7, PRF1, H2AC14, CD3D, MX1, C4A, BATF2, SAMD9, C1QC, H3C13, H2BC12, TRANK1

Column: mmc5.csv--Module4
Caption: Multimedia component 5
Genes (42): ATP13A4, KRT78, GABRE, SPNS2, TMPRSS11D, CNFN, DUOXA2, HSPB8, CPA4, NCCRP1, HOPX, SERPINB2, S100A7, KRT6A, SPRR2D, ANKRD36B, MAL, PRSS27, SPRR2E, A2ML1, TMPRSS11B, SPRR1B, MUC21, DUSP5, TMPRSS11E, KRT13, SLURP2, CEACAM5, EMP1, SPRR3, SPRR2A, KRT4, ECM1, PADI1, SPINK5, SCEL, DUOX2, SPRR1A, GCNT3, KRT17, KRT16, ANKRD36C
